Source: Rummagene, which extracts columns of genes from supplementary tables. Genes are given as human symbols even where the study used another organism, and not in the table's order.

Genes (6): CD80 CD83 CD86 CD14 CD209 CD40
Column: Supplementary_material-Suppl.1-s1.docx-2-Unnamed_0

Paper: PMC10601628
